Gene lists read by software from the paper's tables and supplementary files (Rummagene). Names were converted to human gene symbols, whatever the organism studied; row order is not kept.

Genes (8): KRT1, KRT14, KRT15, KRT16, KRT19, KRT25, KRT4, KRT9
Column: pgen.1009941.s020.xlsx-3B-Mouse_ID
Caption: All raw data for all panels with graphs are compiled into one document.(XLSX)  Click here for additional data file

Genes (8): KRT14, KRT18, KRT19, KRT23, KRT25, KRT3, KRT4, KRT7
Column: pgen.1009941.s020.xlsx-4C-Mouse_ID
Caption: All raw data for all panels with graphs are compiled into one document.(XLSX)  Click here for additional data file

Genes (16): BRI3, C2, C7, HMX1, KRT1, KRT15, KRT16, KRT17, KRT18, KRT19, KRT20, KRT3, KRT4, KRT5, OR6A2, RLN2
Column: pgen.1009941.s020.xlsx-S3C-Mouse_ID
Caption: All raw data for all panels with graphs are compiled into one document.(XLSX)  Click here for additional data file

Paper: PMC8654178
